Gene lists read by software from the paper's tables and supplementary files (Rummagene). Names were converted to human gene symbols, whatever the organism studied; row order is not kept.

Genes (5): PRSS1, ATM, CDKN2A, APC, PALB2
Column: v1.xml-Table_1-Gene

Paper: PMC7722002
